Paper: PMC6928532
Source: Rummagene, which extracts columns of genes from supplementary tables. Genes are given as human symbols even where the study used another organism, and not in the table's order.

Column: bsr-39-bsr20192050.nxml--TRIM_proteins
Caption: In this review, we summarize the current research progress of TRIM proteins in NB (**Table 1**)  TRIM proteins and their roles in regulating neuroblastomaTRIM11TRIM16TRIM17TRIM32TRIM36TRIM59
Genes (6): TRIM11, TRIM17, TRIM59, TRIM16, TRIM32, TRIM36
